Paper: PMC6728280
Source: Rummagene, which extracts columns of genes from supplementary tables. Genes are given as human symbols even where the study used another organism, and not in the table's order.

Column: 12035_2019_1585_MOESM3_ESM.xls-NPC-Supplementary_Table_3_1_Differentially_expressed_proteins_DEPs_in_trisomic_NPCs
Caption: trisomic NPCs, 10.6% of HSA21 genes were found upregulated compared to an average of **3**  (XLS 56 kb)
Genes (130): PRDX3 NONO LMNB1 TUBB3 HNRNPM SSR1 HSPA9 LDHB GNAI1 H1-10 COPE RAB6A CSRP1 DNAJB11 RNH1 MYL6 DYNC1H1 MYH9 CRMP1 CLNS1A ANXA2 MCM6 G6PD MYH10 TPM2 TBCB MAP4 ACTN4 MATR3 CAPNS1 SRP14 H2AC14 IGF2BP1 TPM4 PPIB XRCC6 MCM3 DCTN2 GMPS UBE2I H2BC21 PLIN3 PCNA GAP43 SPTAN1 TPM3 MSN PDLIM7 PLD3 ATIC FUS COL3A1 DARS1 CALD1 BCAT1 HSPA5 NASP SMC4 MCM2 HNRNPU NEFL SUGT1 RPL23A RBM8A KHSRP MAP2 FEN1 MANF MCM4 HSPH1 STMN1 IQGAP1 AKAP12 ANXA6 TAGLN DPYSL3 NES RAB7A VCL USO1 HYOU1 SLC2A1 ACTN1 H2BC13 TCEA1 CRABP1 LARS1 H4C1 ANP32A SAE1 PARP1 CAMK2D SFPQ DEK LRPPRC ANXA1 FABP7 MCM7 MCM5 HNRNPK SRRT FLNB ALDH18A1 HSP90B1 TLN1 LSS SPTBN1 PDIA4 CCT8 CAP1 COPA PARK7 VIM HSPB1 EIF4A3 H1-5 HNRNPC CDK6 WDR1 NUCLEOLIN HSPA1A FLNA HMGB2 RBBP4 SMARCA5 TALDO1 P4HB CTNNB1 RPS4X LASP1

Column: 12035_2019_1585_MOESM3_ESM.xls-DiffNPC-Supplementary_Table_3_2_Differentially_expressed_proteins_DEPs_in_trisomic_DiffNPCs
Caption: trisomic NPCs, 10.6% of HSA21 genes were found upregulated compared to an average of **3**  (XLS 56 kb)
Genes (49): KLC1 FARSA ANK2 TPI1 MAP4 HNRNPM PHB1 HSP90AA1 DYNC1LI1 FLNA KRAS AKAP12 H1-5 MSN VSNL1 HNRNPA3 GOT2 ALDOA GNAI1 TMPO CORO1A PLEC PGAM1 ELAVL1 STX12 GLUD1 COX5A FDPS MYO5A ANXA2 SF1 HNRNPAB CCT6A SCRN1 TAGLN2 GNAO1 ILF3 VIM MAP2 ACAT1 PPP2R1A ALDH2 HNRNPR VAT1 FLNC EPB41L3 PEBP1 CRABP1 CBX5

Column: 12035_2019_1585_MOESM7_ESM.xls-Stress-Supplementary_Table_7_Differential_expression_of_stress-related_markers_in_trisomic_NPCs_and_DiffNPCs
Caption: Illumina HiSeq (Illumina). The sequencing reads were aligned to the ENSEMBL human reference genome (Homo_sapiens.GRCh3**7**)  (XLS 21 kb)
Genes (18): CASP8 PRNP CASP7 BCL2L11 CTSB PMAIP1 TNFRSF1A LMNA PRDX3 MAP3K5 SOD1 ITPR2 GPX7 BNIP3 PDLIM1 SCARA3 CFLAR CAPN1

Column: 12035_2019_1585_MOESM4_ESM.xls-NPC-Supplementary_Table_4_1_Differentially_expressed_genes_on_HSA21_and_from_MT_genome_in_trisomic_NPCs; 12035_2019_1585_MOESM4_ESM.xls-NPC-Unnamed_7
Caption: trisomic NPCs, 10.6% of HSA21 genes were found upregulated compared to an average of 3.**4**  (XLS 40 kb)
Genes (26): ADAMTS5 COL6A2 IFNGR2 APP USP16 OLIG1 PKNOX1 CBR3 BTG3 CHODL OLIG2 COL6A1 SOD1 TTC3 PRMT2 COL18A1 RCAN1 HSPA13 S100B RUNX1 NCAM2 AGPAT3 PTTG1IP SMIM11 PDE9A IFNAR1

Column: 12035_2019_1585_MOESM4_ESM.xls-DiffNPC-Supplementary_Table_4_2_Differentially_expressed_genes_on_HSA21_and_from_MT_genome_in_trisomic_DiffNPCs
Caption: trisomic NPCs, 10.6% of HSA21 genes were found upregulated compared to an average of 3.**4**  (XLS 40 kb)
Genes (44): COL18A1 PKNOX1 PTTG1IP GATD3 GART GET1 PDXK EVA1C PFKL TMEM50B IFNGR2 RCAN1 MRPS6 C2CD2 LTN1 PDE9A SLC37A1 URB1 MCM3AP POFUT2 SOD1 MX1 ADAMTS5 RRP1 IL10RB SIK1 BACE2 HSPA13 VPS26C CRYZL1 EPCIP IFNAR1 HEMK2 PRMT2 C21orf91 TIAM1 BTG3 CCT8 ATP5PO GABPA RUNX1 AGPAT3 CYYR1 PWP2

Column: 12035_2019_1585_MOESM4_ESM.xls-DiffNPC-Unnamed_1
Caption: trisomic NPCs, 10.6% of HSA21 genes were found upregulated compared to an average of 3.**4**  (XLS 40 kb)
Genes (53): SOD1 POFUT2 EPCIP GABPA HEMK2 MT-ND4L C2CD2 IL10RB RCAN1 MT-ND1 HSPA13 PTTG1IP GATD3 SLC37A1 MT-ND4 BTG3 IFNAR1 CYYR1 RRP1 PDE9A GET1 PDXK IFNGR2 MT-ND6 C21orf91 PRMT2 EVA1C MT-ND2 MT-ATP8 URB1 LTN1 TIAM1 SIK1 GART BACE2 MRPS6 MT-ND5 MCM3AP CRYZL1 MX1 ATP5PO CCT8 PKNOX1 MT-CYB ADAMTS5 PWP2 RUNX1 AGPAT3 VPS26C PFKL MT-ATP6 TMEM50B COL18A1

Column: 12035_2019_1585_MOESM2_ESM.xls-NPC-Supplementary_Table_2_1_Differentially_expressed_genes_DEGs_in_trisomic_NPCs
Caption: The findings from transcriptome analysis indicate that T**2**  (XLS 371 kb)
Genes (828): TSHZ3 CD59 NIBAN2 CHL1 LAMA4 LRRC7 GREM1 DNAJC3 OPRK1 ZHX3 PGPEP1 IL7R UNC13C NGFR FOXL1 TTC23L OTX1 BRINP1 SERPINE1 PPP1R16B DKK3 LRP10 IFIT1 RGS4 CADPS GAD1 PRTG HOXA2 ANXA3 GREM2 NACC2 ELMOD1 RUNX1 DPYD JAZF1 SFRP4 PTPRN BMERB1 GLIPR2 NAV1 HAPLN3 PCSK6 SH3KBP1 SLC4A3 TOM1L2 DRD1 SMOC1 KCNH1 RIBC2 RSU1 RNF175 EPHA1 GAREM1 SEMA3D KIAA0040 GGH CLEC18B MMP16 NANOS3 MAP1LC3A COL12A1 PTGFRN RAPGEF4 CHST11 SP100 TERT CHST2 HOXA1 SLC41A2 PTPRO NEBL LIN28B EFEMP2 MMP1 LUZP2 TRIM48 RGS20 SPEG ETV1 BCL11B ZNF596 GNB4 PMEPA1 PCDHGB4 HSPB8 TGFB1 NIPA1 KCNMB2 TFAP2B APCDD1 TNFRSF21 MAMDC2 SULF2 SYT4 SIDT1 ITK RARA ABCB1 SMIM11 TMED8 SLC16A4 ARL6IP5 MVP TMEM200A GEM KLF5 APP IGSF8 SRGAP1 CHPF AGPAT3 CYP4V2 TMEM144 IGF1 EMP3 PARVG LRATD1 SHC4 IRX2 LMO7 FXYD5 COL18A1 KIRREL3 ITGB4 CHODL DBNDD1 SYTL5 JPH2 COCH SPARC NR6A1 NALF1 USP49 FGF7 ADAMTS5 COL6A2 UAP1L1 B3GNT9 SMAD9 FAH FABP7 EFEMP1 DYNC1I1 CCDC160 LYPD1 CACNA2D3 IFITM1 CAV2 SPOCD1 TGFBR2 STEAP3 AKAP5 CHRDL1 LRP2 CLU TENT5A KIFC2 PRSS12 POPDC3 SORBS1 NELL2 NABP1 SLC35F3 ENPP1 GRIA3 GPC3 CHRNA9 NPY5R GABRA5 IL31RA KCNE4 IGF2BP1 CDH11 TRIM71 DIPK1A MEF2C TCEAL3 WNT8B CPNE4 LDLRAP1 EDNRB TMSB4X TGFBI SLC1A3 SHPRH ARHGAP31 USP53 STON2 GSTM4 PKNOX1 TRHDE CELF4 CHRNA7 LSAMP GNAI2 ANOS1 CABP7 WSB2 RASGRP3 ITM2C TIAM2 RTN1 CNGA3 TRIM22 CRYBG1 NKD2 BNC2 SP8 IFITM3 SYNE1 MYO5B TMEM263 ATXN1 ZNF436 CYP1B1 SERTAD4 SCN3A PTX3 IL6ST IL1RAPL2 LGALS1 PCOLCE MAPK10 PTPRE PIP5K1B ASTE1 GRIA1 GNPTAB SGCD RCAN2 NIPAL4 GAS7 PPP3CA TMEM200C DAPK2 IL1RAPL1 KCNH7 PCDHGC3 FHOD3 IGSF3 CPEB2 PDGFRL DSTN OLFML2A TFPI2 TAGLN2 NLRP1 IRF2BPL SDSL CACNA1C NAV3 IRX6 STK32B RFTN1 SLITRK5 SYT17 CFI ENOX1 MGST1 ASCL1 SPRY4 RRAS MARCHF1 GLCE PCSK5 INKA1 USP44 GNG12 NMRAL1 PGM5 NXPH1 LAYN KAT2B PHACTR3 DRC4 SLC25A18 SLC24A2 TFAP2A BHLHE41 ITGB5 JAK1 HSPA13 FHL1 COL21A1 PROX1 TTC3 ARHGEF3 NID2 C1QL4 SAMD11 IMMP2L HOXA3 OSGIN1 AHRR MRC2 NKX6-1 TMEM64 UACA MOXD1 UNC5B GRIA2 ELK3 SERPINB6 LGALS3BP SORCS2 RAB31 CD44 C2orf80 LONRF2 TIMP4 SHB ADGRA2 MEST SALL4 HHIPL1 CXCL14 CASP8 FAM114A1 TMEM163 THSD4 SEMA6D CLDN11 APBA1 NMU NFIB EMP1 CAV1 ID3 RAI14 BMPER ARHGEF6 CD9 ITPR2 SYNM FRMD5 MXRA5 ZDHHC23 STRA6 S100A10 DHRS7 ACSBG1 PRNP CDK6 ST3GAL5 EPB41L4A PCDH7 MID2 ISLR2 C6orf141 TRAF3IP2 CFAP92 FOXL2 CNIH3 TNS3 PLCL1 DEPP1 VAT1 PCDHAC2 CDKN2B L3MBTL4 SLFN5 ADAMTSL1 SEZ6 SMAD7 CAPNS1 KRT18 PTPRZ1 MME FBLN7 EVA1A CBR3 B3GAT2 MPP4 PPP1R17 NR2C1 TFAP2C CXXC5 ARHGAP18 STON1-GTF2A1L MYLIP FOSL2 CORO2B TACR3 HRH1 HGSNAT RAB30 PLAGL1 TTLL7 PTTG1IP PDE11A ARAP2 HSPA1A MERTK ADAMTS14 GASK1B NPR3 ATP8A1 KDELR3 CCND1 SLC16A14 CPPED1 TPBG ASTN1 DNAJC6 PCDHAC1 EHD2 CPT1A HYI IFNGR2 ZNF441 ADA2 ITGA4 GABRG3 OPTN STARD13 MAN1A1 NFIA MGAT4C PATJ LAMP5 FZD4 ADCY8 RASGRF2 CNTN1 SAMD5 ITPRID2 NSG2 SLITRK4 ACSF2 JADE2 DACT2 ARHGAP29 ASIC4 ARSJ TRPC6 RAB3C COL5A3 GBP3 FLNB GRM7 TMEM154 ZFHX4 IRX1 ZNF536 ELF4 C1QTNF3 LRRC8B SYNC RAB32 JPH4 CLSTN3 SGIP1 KCNIP1 EGF CAMK2D PROS1 PALMD AKR1C2 PLAT S100B RAPGEF5 RCAN1 ZNF785 ALPL STMN2 ADAMTS19 ITGA9 SPHK1 GALNT5 MDK FMN1 XKR4 CACNB2 SIAE IMPA2 NRIP3 DAAM2 AKAP1 RAB27B GALNT6 KCNK5 TBX2 GXYLT2 OLIG1 HOXB4 NCKAP5 EPHB3 SCN8A FGD6 NFASC EDIL3 SCML2 NHSL3 DRP2 GLT8D2 LINC02798 AHNAK2 CPNE8 NNMT ID1 VAX2 NTN1 TMEM88 QPRT ARHGAP10 C1orf54 KCNAB1 TSHZ1 GLRA2 PLXNA4 BICC1 RERG NACAD CHRNA1 LRRTM3 AFF2 PVALB SLC16A2 HEY1 COL5A1 TKTL1 EGFL6 IGFBPL1 TRABD2B SULT4A1 CAVIN1 SGMS2 NMNAT2 ARHGEF39 EEF1A2 DOK4 ANO1 NR3C1 FST BFSP1 PRPH LPCAT2 ADAMTS3 KLF10 SEZ6L2 TGFBR3 BCL11A NFIX CRACD CECR2 ENPP2 IGDCC3 PDE1C IL1RAP PTHLH GJA1 GAP43 BMP4 DUSP4 SCUBE2 SNTB1 DKK1 PRICKLE2 FGF5 BCL2L11 RSPO3 ITGA8 RASGEF1B CD69 NDST3 MAP3K20 ADGRA1 PELI2 VIM KCNQ3 SCRG1 SNX7 EMILIN3 RARRES2 STC1 KCNIP4 SLC7A3 RELN KREMEN1 ALPK2 SLITRK6 FZD8 WNT2B NCAM2 LMO4 GHR CADM1 ZNF853 PEA15 GPC6 SLC39A8 OSBPL10 MALT1 CPM HIVEP2 CHSY3 LTBP1 GPER1 SYNPR CDCP1 PAK3 DBX1 CDH13 DNAJC22 CADM2 AK4 SATB2 CTSB FBXO17 ZFHX3 FGF10 VWA5A FBLIM1 AOPEP CBLN2 LIMS1 ENC1 MEIS2 PAK1 CUBN TNFRSF19 SH3BP5 GRIN3A F2R CFLAR PRMT2 LIN28A PRKAR2B SKIL HTRA1 GABRR1 COL25A1 ZNF385D INSYN2B LGALS3 ARMCX4 USP16 IFNAR1 NHERF2 HEPH ANXA2 TIMP2 CSMD2 SOD1 ADAM9 TOX3 KCNK1 IDUA CRACR2A DIO3 PLPP4 BMPR1A C3orf52 TRIM36 MXRA7 THSD1 KCNMA1 NCAM1 OLIG2 CD274 PCDH11X FAT4 PACSIN3 GPX7 GIGYF1 PTPRU KCND2 MMRN1 SLFN12 LMO2 TMEM65 ST3GAL1 SOX1 LRP4 DNAH11 ONECUT1 GBP2 STK26 PAG1 WNT10B RFLNB IL11 RAB11FIP1 RHOC SCN2A COL9A3 PLA2G4A LAMC2 KRT8 MICA SCARB2 BDNF ANO4 VTCN1 MAN1C1 MLC1 DLL3 LRAT DTNA SNAP91 LDLRAD4 CRIM1 SLC29A1 SFXN3 KANK1 EXT1 POSTN IFI27L2 CRTAC1 SRPX2 TMEM158 NRK PDE9A KCND3 TRPC4 F2RL1 NOG PDE5A HAS2 TGFB2 NPTX2 PHYHIPL ASAH1 MGLL PRMT8 DACT1 CMTM7 MN1 NR2F1 CLRN1 MGAT4A ID2 OCA2 SHISA9 NDP ZNF503 MAL S100A11 PLOD2 ERBB3 CD6 C7orf57 SCG2 FAM78A ZDHHC15 CDCA7L LGR5 TGFB1I1 BMP3 CP CBX7 GPR155 MCHR1 BTG3 COL6A1 KCNK12 IGFBP3 TRPS1 SERPINF1 SPAG1 RAB3B IFI16 ANXA1 A4GALT C3AR1 SLC40A1 GREB1 NALCN DSP FIGN BACH2 PRKCQ SYNPO CAPN1 ABCA3 SEZ6L GSN HS3ST3B1 HLA-A SEMA3F PADI2 SLC8A1 BHLHE40 ARHGAP42 RORB FERMT1 BMPR1B POU3F1 ANK2 LMO3 ARHGEF28 GABRA3 COL5A2 HNMT MYT1 COLGALT2 MAP3K5 NECAB1 CNTFR SCUBE3 IFIT3 BBOX1 ATP2B4 REC8 UBE2QL1 ARL4A TRAK2 S100A4 SPSB1 SRPX ERRFI1 HECW1 TNN RNF19A COL8A1 DPF3 NPY1R SIRPA SMIM13 GLIPR1 SCRN1 AMIGO2 PPP1R14C ZP3 TNC MCUB LRIG3 ZC3HAV1L

Column: 12035_2019_1585_MOESM2_ESM.xls-NPC-Unnamed_7
Caption: The findings from transcriptome analysis indicate that T**2**  (XLS 371 kb)
Genes (834): GJA1 IL7R STK32B MPP4 ETV1 CELF4 DPYD ZNF436 GABRA3 GABRA5 AK4 ZHX3 SIAE SCML2 ADAMTS3 PHACTR3 LRRC8B EDNRB TTLL7 SOD1 ISLR2 SMIM13 ELMOD1 SERPINF1 LAYN CUBN COL6A1 NFIB ENPP1 STRA6 PRAG1 FAM114A1 DLL3 COL18A1 GRIA1 TGFB1 BMPER CRACR2A ARL6IP5 SCG2 RAB3C COL25A1 TRHDE IRF2BPL USP16 RNF19A ERBB3 PDE9A SFXN3 CDKN2B RAPGEF4 MMRN1 SPSB1 CORO2B GAS7 CD6 FBLIM1 ZNF785 DYNC1I1 S100A10 PCDHAC2 PIP5K1B COL5A2 NCAM1 KCNQ3 FOXL1 OCA2 ANK2 KCND3 DBX1 LSAMP DKK3 TRAF3IP2 LGR5 POSTN PVALB FMN1 FAM78A LAMA4 S1PR3 BCL11B SLITRK6 ID2 SPEG C7orf57 NDP PCOLCE PLOD2 ST3GAL5 CNGA3 IL11 KCNMA1 HNMT HTRA1 FGF10 DSTN CAMK2D AKAP1 GNG12 GABRR1 RAB31 ZNF853 TMEM144 POU3F1 GLCE ARMCX4 CAV2 SCARB2 SLC1A3 CDCA7L PCDHGC3 ELF4 MXRA7 SLFN5 EEF1A2 JAK1 NFASC SGCD TBX2 PLAGL1 TMSB4X NHERF2 GRM7 DACT1 AHRR CAPN1 SORBS1 CDCP1 SERPINE1 CBLN2 SYT4 IL1RAP COL8A1 DNAH11 KDELR3 SMIM11 KCNIP1 CACNB2 PCDHAC1 IDUA TRPC6 UAP1L1 TNS3 PRSS12 DNAJC22 KCND2 CPT1A MOXD1 APCDD1 MARCHF1 CACNA1C SLC16A14 ANXA3 ARHGEF39 CPEB2 IMMP2L SLC4A3 CLEC18B NDST3 NALF1 LONRF2 HIVEP2 PMEPA1 ARHGAP42 TRIM22 ARHGAP31 DIPK1A DACT2 FXYD5 FOSL2 HGSNAT NRIP3 STC1 POPDC3 GALNT6 IQCJ-SCHIP1 HSPB8 OTX1 CD59 VWA5A NECAB1 HEY1 TENT5A CABP7 SYT17 SLC25A18 ALPL TFPI2 C1QL4 SLC16A2 MGST1 MN1 RAB32 LRIG3 SCUBE3 BTG3 ZNF536 ID1 LIN28B IL1RAPL2 PLXNA4 SH3BP5 PTX3 CDH13 GNAI2 PROX1 EPOP ZFHX3 HYI SLC29A1 SERPINB6 IL31RA CHODL GEM NKX6-1 SHPRH NMRAL1 ENOX1 SYNE1 SPARC UNC13C ANO1 STON1-GTF2A1L SNTB1 AHNAK2 SIRPA CAVIN1 KIRREL3 RARRES2 OPRK1 S100A11 RAPGEF5 PRMT2 GRIN3A NACAD RNF175 NIBAN2 ALPK2 NEFL MME CCDC160 CECR2 ADAMTSL1 NPY5R RERG STMN2 NAV1 BDNF LRP2 SEMA6D TACR3 SERTAD4 ARHGAP29 ADGRA2 CYP1B1 ASTE1 EPHB3 NHSL3 LRP10 NR6A1 F2R OSBPL10 WSB2 COL5A1 AKAP5 TMEM200C LPCAT2 TKTL1 RGS4 SNAP91 MEST SP8 SULT4A1 NPR3 SYNPO GBP2 ADCY8 SAMD5 LGALS1 C1QTNF3 TNFRSF19 ITM2C TFAP2B THSD1 IGFBP3 L3MBTL4 TSHZ3 USP53 GPX7 JPH2 RSPO3 DUSP4 PDGFRL PDE1C NFIA KCNK12 IFNAR1 COL12A1 FST MAP1LC3A NKD2 FRMD5 STK26 TOX3 FOXL2 PTPRZ1 DBNDD1 NXPH1 ACSF2 MXRA5 PPP1R14C CBX7 RCAN2 KRT8 GAD1 ADGRA1 DSP SLITRK4 ZDHHC15 BMP3 PTPRU LGALS3BP SHC4 NR2F1 REC8 PLCL1 NCAM2 RASGRP3 SCUBE2 EPB41L4A DHRS7 CHST11 LIN28A DRC4 DPF3 ELK3 SH3KBP1 RIBC2 EDIL3 TGFBR3 CNIH3 ITGA9 BBOX1 IFIT3 JAZF1 GAP43 FGF7 GABRG3 COL5A3 PDE5A ZP3 ARHGAP18 MICA GLT8D2 TMEM263 JADE2 KCNK1 NALCN NR2C1 FHOD3 SORCS2 MCHR1 SAMD11 CLRN1 NCKAP5 MAN1A1 PADI2 HAPLN3 MERTK MGAT4A SALL4 TNN DTNA OSGIN1 CHSY3 C1orf54 NMNAT2 CNTFR ITPR2 HS3ST3B1 ZC3HAV1L SPOCD1 ID3 PKNOX1 DRD1 MMP16 LRRC7 BMPR1B SYNM PTTG1IP FBLN7 RUNX1 AOPEP FGF5 DNAJC3 PALMD BMP4 PTPRE CASP8 SLFN12 UACA VAX2 DRP2 STON2 EFEMP1 PCSK5 HEPH LRATD1 SLC35F3 ACSBG1 CAV1 BMERB1 HSPA1A OLIG1 LTBP1 S100B EMP1 ITGA8 DEPP1 IL1RAPL1 INKA1 NIPA1 SYNPR UBE2QL1 LDLRAP1 CXXC5 ANXA1 LUZP2 PRTG DKK1 RHOC SNX7 HSPA13 PARVG BACH2 MRC2 SHISA9 ARHGEF6 FBXO17 ATP8A1 EPHA1 ZNF441 PTPRO ABCB1 TMED8 MGLL TTC23L NACC2 LMO3 RASGEF1B NPY1R SEZ6 PRICKLE2 TFAP2A IRX2 ITGB5 CD44 NOG SMAD9 MMP1 GLIPR1 EFEMP2 IGSF8 NSG2 GLRA2 CP FHL1 CLDN11 EVA1A CRTAC1 PPP1R17 HOXA3 RAB30 BHLHE40 CACNA2D3 NTN1 EHD2 NABP1 USP44 CLU ANO4 ATP2B4 TMEM65 LDLRAD4 LYPD1 MGAT4C FLNB BCL2L11 KCNH1 SGIP1 FZD8 CPPED1 BRINP1 VIM FAT4 CD274 TERT LIMS1 LMO4 ASTN1 GNB4 ZNF385D ADAMTS14 GSTM4 RAB3B MYT1 MDK CLSTN3 ADAM9 ANXA2 PPP1R16B GIGYF1 NFIX TSHZ1 RASGRF2 CHRNA7 RTN1 GREM2 PAK1 SPHK1 RFTN1 STARD13 EMP3 PLA2G4A A4GALT KLF10 COLGALT2 ENC1 SLC8A1 IL6ST IFI16 RRAS PEA15 SLC41A2 PAG1 MAN1C1 GBP3 SATB2 GRIA3 MYLIP GPR155 KCNIP4 ERRFI1 PAK3 PRMT8 OLIG2 CYP4V2 PTGFRN ZFHX4 TNFRSF21 ST3GAL1 IFITM3 ITGA4 CRACD PGM5 IGF1 KCNH7 MVP CADM1 WNT10B IFNGR2 AFF2 TIMP4 IGSF3 CFLAR CPNE8 XKR4 TRABD2B PTPRN MAP3K5 TGFB1I1 ZDHHC23 GRIA2 SLITRK5 OPTN ASAH1 TNC SGMS2 CBR3 MALT1 TIMP2 RAI14 CSMD2 NID2 PCDH11X RAB11FIP1 ABCA3 UNC5B RORB ARSJ TGFBI NR3C1 IGFBPL1 HAS2 CHPF INSYN2B ADA2 C6orf141 CDK6 BHLHE41 PRKCQ PLPP4 OLFML2A GREB1 KCNK5 PATJ APBA1 TMEM200A IGDCC3 TPBG TMEM88 SRGAP1 PCDH7 KAT2B HOXA2 SEZ6L WNT8B TMEM163 NRK GGH CADPS COCH TRPC4 LAMP5 CHRDL1 SMAD7 PCDHGB4 SLC24A2 LAMC2 ITPRID2 CNTN1 IMPA2 MAL MAPK10 CD9 BMPR1A CMTM7 KANK1 QPRT ARHGAP10 TRIM36 GALNT5 SRPX2 FZD4 MAMDC2 ITK GLIPR2 TGFBR2 ANOS1 TMEM64 ARHGEF3 PCSK6 COL21A1 SLC40A1 ARAP2 BCL11A STEAP3 LRRTM3 SYTL5 PTHLH CTSB CHRNA1 MYO5B ADAMTS5 TFAP2C EXT1 MLC1 GASK1B FAH NIPAL4 ASCL1 FGD6 RELN CPNE4 CPM HOXA1 COL9A3 KLF5 SCN8A IRX1 GHR IGF2BP1 SYNC ASIC4 KRT18 PPP3CA LRAT ZNF503 WNT2B IFITM1 NANOS3 SULF2 CHST2 NEBL NELL2 AMIGO2 AGPAT3 ONECUT1 APP SEMA3D IRX6 USP49 SCRG1 SOX1 GPC3 DOK4 SIDT1 S100A4 PRKAR2B CXCL14 GPER1 SLC16A4 SCN2A B3GNT9 NCOR2 RGS20 KIFC2 SDSL TMEM158 LGALS3 TIAM2 ATXN1 FIGN ENPP2 TGFB2 GXYLT2 RAB27B THSD4 CFAP92 NAV3 CCND1 EGFL6 VAT1 LRP4 GSN SCN3A SEZ6L2 HOXB4 PELI2 SMOC1 SCRN1 RCAN1 CDH11 ADAMTS19 CHRNA9 SKIL SLC7A3 NMU MAP3K20 TCEAL3 LMO2 CHL1 PDE11A HLA-A HHIPL1 GNPTAB B3GAT2 RSU1 PLAT TRIM48 KREMEN1 C3AR1 NLRP1 OR8S1 TMEM154 FABP7 ARHGEF28 C3orf52 KCNMB2 MCUB TOM1L2 LMO7 PROS1 TTC3 TRPS1 CD69 SP100 DAPK2 MEF2C DNAJC6 GPC6 GREM1 F2RL1 COL6A2 RARA ZNF596 CRIM1 AKR1C2 C2orf80 PRPH TAGLN2 SHB SPAG1 VTCN1 PGPEP1 PHYHIPL DAAM2 SPRY4 TRAK2 BICC1 MID2 EGF NPTX2 NGFR KCNE4 SLC39A8 SEMA3F SFRP4 HECW1 ARL4A WASHC2A MEIS2 SRPX BNC2 ITGB4 CAPNS1 JPH4 HRH1 RFLNB BFSP1 PACSIN3 EMILIN3 TRIM71 GAREM1 FERMT1 KCNAB1 IFIT1 KIAA0040 NNMT CADM2 IFI27L2 DIO3 CFI PRNP

Column: 12035_2019_1585_MOESM2_ESM.xls-DiffNPC-Supplementary_Table_2_2_Differentially_expressed_genes_DEGs_in_trisomic_DiffNPCs
Caption: The findings from transcriptome analysis indicate that T**2**  (XLS 371 kb)
Genes (813): PSRC1 IRX3 MAP3K20 FKBP10 CCDC171 SIK1 RARG EBF3 AGPAT3 DNASE2 SMG7 SLC6A11 PROM1 ITGB5 SLC6A5 CDH9 APOL6 TPM2 SP9 DLX1 NRGN IFI16 EVA1C NR3C1 FCGRT ZNF700 OBSL1 AKAP19 EML5 CD151 GFAP ZNF804A GLIPR2 IRX2 ARID1A IQGAP2 SLC12A4 HLA-E CCND2 GXYLT2 RHOB POU2F2 CACNA2D1 FAM222B NXPH3 MC4R ZNF605 NGFR KLF7 AEN ALDOA PRR5L MLC1 FLNC ELAVL3 OLFML2A ZNF280D APOBEC3C ZNF512 S100A10 COL25A1 PARP14 ATOSA BICC1 ATP1A2 SDC2 COL4A2 NMRAL1 PIEZO1 ABTB3 MMP2 LUC7L3 IGFBP3 THBS2 CALCRL GABRA3 CREBBP TRHDE SVEP1 AFDN TIAM1 CCBE1 CCDC80 PMEPA1 TAGLN2 NNMT ADGRL2 NTS VCL UBAC2 PRRC2C SLC47A2 SLC39A12 MYB BACE2 FGD6 CLMP C5orf58 COL14A1 CA12 HADHB AKR1A1 TNC PRKG2 KCNQ5 CDCA7L ERICH3 HMCN2 CHD3 SLC37A1 PMAIP1 ADCY7 CALHM5 SLC40A1 ST8SIA2 FAM181B ZBED1 MCM3AP RUNX1T1 LPL SP100 IFNGR2 ELN MCAM CRTAP VWA1 TAL1 GHR SULT4A1 RASGRP2 RBM25 TLX3 PLXND1 GEM FRMD6 ZNF506 LGALS1 GMPR CST3 PMP2 NEK6 EGFLAM PLD1 SRGAP1 PLXNA2 POFUT2 RASL11B ZNF521 ZNF785 NPTX1 ACTA2 F2RL1 PLAAT3 SYTL5 PGM1 TLL2 PARP9 HEPACAM MID1IP1 ZNF91 TUT4 RUNX1 FBXO17 MINAR1 NR5A2 DNAJC3 CYYR1 NRK LMNA FGFR2 SKAP2 CD109 GREB1L STRIP2 SOX8 ELK3 HLA-B GDF11 B3GAT2 BMP1 ANOS1 DAAM2 SLC30A3 GATD3 TIGD7 FREM1 FOCAD CACNG7 ALDOC TMEM263 HNMT RRAGD ITGA7 PEX6 PRSS35 ANXA1 HOXD3 PTGER4 PLCD3 HS3ST3A1 PLAAT4 ANXA2 JPH2 FIBIN COL4A1 AP3B2 AQP4 GET1 GATA2 PTGFRN LAMA2 RPRM PCSK2 PCDH10 ARHGEF3 SLC18A3 VSNL1 VMP1 C1QL3 RXRA TRIM5 DAW1 IFIH1 EDNRB UNC5B GLIPR1 PON2 AGT SEL1L3 CDKN1A CPT1A PLOD1 NEGR1 CD99L2 NPTX2 SFXN5 MYOF SH3RF3 GNG12 ARHGEF6 ZNF154 UBAP2 PBX1 SAP130 CYP27A1 PDZRN4 HTRA1 ZFHX2 CSAD NACC2 FAS SAMD9L CTNNA3 LAMC1 RBP1 SCRG1 TMEM50B TIPARP EFEMP2 DLGAP4 AHR FNDC3B SRPX CASP8 TSHZ1 DCBLD1 MBNL2 DGLUCY DDIT4L EVX1 METRN PRDM1 STON1 ZNF503 NKX1-2 INPP5D VWC2L LINGO1 BBOX1 CDH11 OSMR PPP1R15A IFIT2 PIRT DNAH9 PTCHD1 SETD1B HEG1 R3HDM1 PRKD3 POGLUT3 BRD4 MGLL TP53I11 ZNF462 PGK1 TUBB4A ZNF630 SERPINB6 CIB1 MORC2 PCSK1 NR2F2 B4GALNT1 VPS26C C4A LDLRAD4 CPNE8 STK17B CNGB1 CD44 CMBL TGFBR3 RPS26 RORB CLIC1 VIM LMX1B LTN1 S100A11 C2CD2 VCAM1 CELF3 ARHGAP21 CSRNP1 PDGFC PACSIN3 FBXO32 TRIM66 PPP1R14C PDXK HSPA13 EN1 NID1 NPY5R CHPF TMEM132E MYLIP NFIX RASAL2 LRRC32 LRP10 ACADS FKBP9 BMP3 PFKFB3 ADRA1A OAF TNFRSF19 C4B ISM1 DDB2 EML1 PSMB8 SPARC MEX3A PRR12 FHL1 COL9A3 ZFHX3 TCEAL7 FIGN PLS3 DKK2 NENF SYNPO PPP1R17 MVP CNTFR HRH1 ME3 SHISA2 PTMS COL6A6 ITGAV CELF2 PHLDA1 FSTL5 PRR36 SLC25A18 ID3 FGF2 BMP2 CYP4V2 ACTN1 POU6F2 ZNF596 ZMIZ2 PRMT2 SEC23A ATP1A1 EMP1 GRIN2A EPHA5 ZDHHC11B GAS6 ADAMTS15 PRDX3 COL18A1 PKHD1 URB1 S1PR3 CALB1 KIT RASSF9 SOCS3 LRIG1 GBP3 LIMA1 ANKRD18B C1QL1 NSMF MEST TSHZ3 OGFRL1 NBEAL2 GAS2L1 LMO2 LRIG3 MRC2 PPIC MLH3 SLITRK4 KDM6B PHLDA3 CRYL1 PCDH18 PDPN CLIP3 LAMP1 HTR2A IFNAR1 ALPK2 PLOD2 NFE2L3 RAB13 GALNT17 DIO3 SYDE2 RPS27L ASS1 ALDH9A1 SGCD JUP FERMT2 ADD3 HEY2 DNAH11 TIMP3 EIF2S3 TMCC3 SLITRK2 PGPEP1 PGAM1 HOXB4 MEF2C EFEMP1 CPXM1 TACR1 BPTF NPY1R LOXL1 SLC4A4 UNCX RCAN1 SCUBE3 CITED2 PCDH1 NTN1 GART WWTR1 WIF1 HOXA3 MAGT1 TMEM64 ITIH2 NTNG1 RRP1 ITGB4 C21orf91 CSMD3 EPHA3 SRCAP EHD2 NIBAN1 CFI LY6H BSN LAMP5 PRKG1 HEMK2 IFI27L2 KCNH8 SERPINE1 PDIA5 ZMYND8 SLCO1C1 DACT2 MSRB3 PGM5 UBE2QL1 SOD1 CXXC5 B2M NXPH2 GTPBP6 RAB31 HEXB ACOT2 PDGFRL CRY1 PDLIM4 MAB21L2 CCT8 SHROOM3 CEP95 TGFBR2 ESPN ZC3HAV1 UBA7 CTTNBP2 GUCY1A2 UTRN FNDC5 PLTP INHBA SPOCK3 CSF1 ARSJ ATN1 LAMC3 PDLIM3 FOXP1 PXDC1 RGS16 LOXL2 GYG2 ITGB1 CCN2 ATP1B1 PPM1M BAALC ZNF75A LAPTM4A GABRR1 MAN1C1 B3GLCT SCUBE2 VIPR2 CORO6 SLC35F2 ANTXR2 BNIP3 TGFB2 MX1 SPOCK2 CTSB ANXA5 MRPS6 GJA1 PCGF5 RTL1 ZNF518B NOL4L IGDCC4 PWP2 DUT MMP11 GALNTL6 SEMA3A LRATD2 SSPN IL13RA1 SCG3 REEP3 EPHB2 PDLIM1 ARPP21 SDC4 VAX2 NPY2R VSTM4 CDK2AP1 IL6ST SMOC2 GPNMB CSRP1 ADAM9 MN1 NFE2L2 ADGRG2 C1RL IRX5 PMP22 DTHD1 S100A16 APOL2 FAM241A PFKL SHC1 CD82 FZD2 EBF1 ECI1 HSPB8 SMAD6 ZSWIM6 GATM BHLHE40 SFRP4 BMP7 TMTC1 GASK1B CABP7 A2M RAMP1 QPRT WNT4 B3GNT9 HKDC1 TNIP1 SCARA3 EBF2 IGF1 ANK3 MET STAT3 IL17RC TPBG PCDHB4 CRTAC1 C10orf105 KCNJ2 ANKS1B SEMA3D ITM2C SH3D19 SIDT1 RRM2B GRIK2 GSTM4 ID1 PLEKHA5 EVA1B STAMBPL1 GRIA1 NLRP1 MTMR10 EPB41L3 TSPAN9 GATAD2B IDUA SYN2 PCBD1 SIX2 RDH10 CAVIN1 SLIT3 BEND6 TNFRSF1A SPAG1 SYTL4 SYT13 PLEKHG4B BMP5 OPRK1 ADAMTS16 TMEM45A P4HA2 AEBP1 LPAR3 PLSCR4 PKNOX1 ARHGAP42 UBASH3B YLPM1 KLHL1 MTTP HCN4 NCOA6 ADAMTS14 PRSS23 WNT5B GRAMD2B TNS1 UST CCDC18 CELF5 PDE9A LGR5 STAT1 EPCIP CPVL RAB34 ANGPTL1 POLE F2RL2 COL8A1 RIPOR3 ATP5PO EFHD1 CRABP1 SETBP1 LRAT FGD5 MDC1 ITPKB ZPLD1 LHX4 COL4A5 COL5A3 ITPR2 AGGF1 SLC7A2 RPL9 ASTE1 ADCY1 VXN SYT5 CHST1 LAMP2 CRLF1 TGFB1 TAP1 BTN3A2 JCAD PAPSS2 KCNH7 NKD1 IL10RB CYBRD1 ADAMTS5 CDH1 PAX5 PALLD SFRP1 SMOC1 IL1RAP TNFRSF12A LIMS1 MYO5B PRCP KIF26B HHIP AK4 CAV2 TUBA1B PPP1CB P4HA1 PTK7 ROM1 CNTNAP5 CRYZL1 MDGA1 TIMP1 GLUD1 EMID1 HOXD8 CASP7 PTTG1IP GSTO1 IKBIP ATXN2L NEK11 GPSM2 COL5A2 CPS1 IGFBP5 NOS1 IRX6 CTNNA1 CBLB PCLO TMEM200B NTN3 MXRA5 THBS3 KCNK1 GAS7 EPHA8 FOXP2 C3orf18 NR2F1 NEDD4L RBM33 P4HTM P2RY1 VASN ACSS3 KCTD1 SCRN2 GABPA PAX7 MTCL2 GRN TRIM22 HCN1 CAV1 TFAP2A GPC3 CD99 SRRM2 EGFL6 SIM1 ANGPTL4 ZNF804B CHRDL1 SYNC BTG3 CD38 NFASC GFRA2 GAREM2

Column: 12035_2019_1585_MOESM2_ESM.xls-DiffNPC-Unnamed_7
Caption: The findings from transcriptome analysis indicate that T**2**  (XLS 371 kb)
Genes (825): EML5 RASGRP2 COL5A3 EN1 MTTP PXDC1 COL5A2 SEL1L3 THBS3 SRRM2 FGD5 SYN2 IL13RA1 GLIPR2 KCNJ2 CTNNA1 TP53I11 TNFRSF19 KCNK1 CCDC80 ITGB1 RASAL2 CD99L2 RHOB DNAH11 CNTNAP5 SLC4A4 APOBEC3C PPP1R17 ZPLD1 EML1 MINAR1 ATP1B1 CRY1 WIF1 CDKN1A PLXND1 A2M HLA-B SLC6A5 NFE2L2 MMP11 OPRK1 PRSS23 FOXP1 PPP1R14C ITGB5 TGFB2 ZSWIM6 KCTD1 KIF26B CALB1 SFRP4 PKHD1 TNC TNS1 ZNF512 MT-ATP8 UNC5B C10orf105 CCDC171 HADHB LPL CELF5 LY6H NNMT GET1 TMTC1 AGT GBP3 MMP2 ISM1 CSAD MEF2C CDH1 DGLUCY RBP1 WNT5B VAX2 RXRA GRIN2A ZNF605 CORO6 RRP1 SLC7A2 MTCL2 ZDHHC11B CRABP1 RAMP1 C3orf18 SDC2 CA12 NKX1-2 DAW1 C2CD2 PBX1 ARHGAP21 SRCAP GATD3 VASN NTS AEN ZMYND8 LIMS1 LAPTM4A CSF1 EMP1 B2M NR2F1 GPSM2 GFRA2 SP100 TMEM50B PDGFC TRIM22 PCLO CNTFR FBXO32 INPP5D GALNTL6 ITGA7 CEP95 SCUBE2 IL1RAP ADCY7 HSPA13 UTRN ARHGAP42 HOXD8 KLF7 LGALS1 SLC39A12 CYFIP1 SIM1 SLC30A3 ZFHX2 FNDC3B SRGAP1 AKAP19 LOXL2 GART SFRP1 STAT1 RASSF9 GABRA3 B4GALNT1 NRGN GFAP TAP1 SAMD9L ADAMTS16 MAP3K20 NTN3 SAP130 ARHGEF3 P4HTM ZFHX3 TMEM132E ESPN GTPBP6 NMRAL1 KIT ERICH3 GRAMD2B HOXB4 IL6ST TCEAL7 UBA7 LRAT MID1IP1 NRK COL9A3 FREM1 BNIP3 EPHA8 MORC2 TUBB4A ATP1A2 SCRN2 GRIK2 SLITRK4 SMOC1 TNFRSF1A TAGLN2 GUCY1A2 PFKL LMX1B CACNG7 F2RL1 GHR RIPOR3 CTSB ADCY1 HS3ST3A1 ANGPTL1 BBOX1 FERMT2 BMP7 CYBRD1 PROM1 SCUBE3 SCG3 SEMA3A NSMF SYTL4 GAS6 AEBP1 PSMB8 C5orf58 IRX5 SFXN5 LAMC1 SLC12A4 UNCX P2RY1 SLIT3 PMEPA1 SLCO1C1 PRSS35 COL18A1 IFNGR2 EBF1 INHBA IDUA WASHC2A LMO2 PRKG1 KDM6B GASK1B ZBED1 BAALC ANGPTL4 NFIX C4B SLC35F2 BMP1 UBAP2 OLFML2A LPAR3 ZMIZ2 TUT4 P4HA2 PRKD3 GYG2 PHLDA1 DIO3 CPT1A CAVIN1 SDC4 LRP10 MLH3 ELK3 HEMK2 ANK3 KLHL1 GREB1L PLEKHG4B TUBA1B NPY2R CCN2 SIX2 PFKFB3 LMNA SOCS3 HOXA3 CYP4V2 NKD1 COL4A1 RBM33 PCSK2 TMEM64 AQP4 EPCIP SYTL5 SOD1 EBF2 CAV2 STAMBPL1 NEGR1 EVA1B ROM1 DLGAP4 PLOD2 PDGFRL BMP5 DUT CLIP3 UST PLTP PRR12 RAB34 NIBAN1 NEDD4L PRKG2 ANKS1B TMCC3 OSMR VSNL1 VSTM4 GALNT17 FSTL5 CDH9 PDLIM3 RUNX1 MYOF SIK1 ALPK2 PTTG1IP POU6F2 PACSIN3 TFAP2A RPS26 ADAM9 PIEZO1 ZNF154 PON2 CDH11 GRIA1 HTRA1 BHLHE40 NXPH2 TIAM1 HEPACAM SYT13 SEC23A KCNH8 NFE2L3 FZD2 PHLDA3 EMID1 PGPEP1 CLIC1 MYO5B DNAH9 IFI16 S1PR3 LHX4 NEK11 GLIPR1 GPC3 POGLUT3 PCSK1 FLNC FOXP2 ASS1 FGF2 RDH10 KCNH7 DCBLD1 JCAD ZNF700 B3GAT2 RASL11B MC4R APOL2 CDK2AP1 PARP9 TIPARP SMAD6 FCGRT ZNF506 DKK2 GMPR CD109 SH3D19 RTL1 ACADS RUNX1T1 MEX3A C1QL3 QPRT ACSS3 PAPSS2 HSPB8 PTGER4 SEMA3D ID3 PAX7 GATAD2B PRCP IL17RC PGM5 TLX3 OBSL1 EHD2 FKBP10 MT-ND4 CRTAC1 ALDOC FRMD6 EPHB2 OGFRL1 PCDH18 PWP2 ARPP21 TRIM5 SSPN JUP IRX2 RFLNA HTR2A LRIG1 HLA-E MYLIP ZNF804A IFNAR1 CCND2 PLAAT3 RPRM CD151 HEY2 NTN1 MT-ATP6 IGFBP5 TSHZ1 VXN C21orf91 VPS26C AKR1A1 VIPR2 TRIM66 PRR5L LTN1 SLC25A18 ITPR2 MXRA5 SERPINE1 CACNA2D1 BTG3 CCDC18 CAV1 NLRP1 GAS2L1 SYDE2 MTMR10 FNDC5 PLCD3 NOS1 CYP27A1 PLS3 MRPS6 LAMP5 ANXA2 CD82 PRDX3 BMP2 COL4A2 PMP22 UBE2QL1 GJA1 PCGF5 EIF2S3 PDPN ADGRG2 SPOCK2 ARHGEF6 RCAN1 STAT3 AP3B2 ITM2C ADAMTS14 NCOA6 AGGF1 EGFLAM RPL9 CPXM1 NR2F2 PMP2 TIMP1 ZNF804B TSPAN9 VWA1 RAB13 RORB PGK1 CHST1 CCT8 ZC3HAV1 EFEMP1 NPTX1 ITGB4 MCM3AP ZNF785 HOXD3 NPTX2 DNAJC3 POU2F2 IRX6 ATXN2L B3GNT9 STRIP2 NPY1R TGFBR3 APOL6 EBF3 ECI1 IGF1 AK4 PCDH1 ACTA2 PDZRN4 BTN3A2 AGPAT3 PARP14 DNASE2 NBEAL2 ELAVL3 HNMT ZNF91 GEM FBXO17 SERPINB6 C1QL1 ANOS1 ZNF630 VWC2L PGAM1 CD99 SHC1 CSRP1 NR5A2 TLL2 NENF ANKRD18B SKAP2 POFUT2 VCL P4HA1 URB1 NR3C1 BRD4 NTNG1 AFDN CCBE1 CPNE8 PLEKHA5 LOXL1 PKNOX1 MDGA1 GABPA TGFB1 FGD6 MN1 VCAM1 S100A10 PRRC2C PPIC LUC7L3 TSHZ3 ELN SMG7 CIB1 FIGN METRN ALDH9A1 LIMA1 SETD1B PDE9A MGLL MRC2 ATOSA LAMA2 PDLIM4 SETBP1 WWTR1 DLX1 IL10RB CSMD3 ANTXR2 GRN SOX8 SPAG1 MBNL2 S100A11 TMEM263 THBS2 YLPM1 LRATD2 ADGRL2 CD38 ALDOA SLITRK2 GABRR1 CXXC5 ABTB3 PLOD1 PRDM1 PPP1CB GSTM4 ITPKB ARSJ FOCAD FAM222B LDLRAD4 CREBBP ARID1A SRPX ASTE1 CRYL1 ITIH2 ADD3 FIBIN IQGAP2 PCBD1 LINGO1 EVA1C ATP1A1 SIDT1 SLC47A2 UBAC2 HEG1 JPH2 IFIH1 ANXA5 PLXNA2 IRX3 PTGFRN TACR1 CFI RBM25 OAF TPM2 SLC6A11 MYB MAB21L2 GSTO1 TAL1 PTK7 MT-ND4L PLD1 CYYR1 EPHA3 COL6A6 HKDC1 CHPF TNFRSF12A CPVL HCN1 SP9 PMAIP1 SYNPO SPARC CD44 CMBL STON1 FAM181B C4A CNGB1 SYNC CHD3 ACOT2 DACT2 MT-ND1 SYT5 EFHD1 GDF11 IGDCC4 CITED2 TMEM200B EGFL6 ID1 LAMP1 VIM RRAGD CALCRL LAMC3 TRHDE BPTF MT-ND2 RARG CASP7 CRTAP DDB2 CDCA7L SMOC2 GATA2 ADRA1A PSRC1 COL8A1 NEK6 ZNF280D TNIP1 EVX1 SCRG1 MT-ND5 COL4A5 ZNF521 MET NFASC B3GLCT PGM1 HMCN2 ST8SIA2 COL25A1 R3HDM1 ZNF75A BACE2 SHROOM3 PDIA5 C1RL CALHM5 SLC37A1 GNG12 SGCD MT-CYB NGFR BSN HEXB PDXK MX1 VMP1 AHR MDC1 KCNQ5 CBLB CTNNA3 ADAMTS15 ZNF462 EDNRB PCDH10 PEX6 SCARA3 NXPH3 PRMT2 CST3 EFEMP2 BICC1 ZNF518B FAS TMEM45A IFIT2 FGFR2 ANXA1 IKBIP PTCHD1 SPON1 PDLIM1 COL14A1 CHRDL1 EPHA5 TPBG WNT4 NACC2 ACTN1 PALLD MAN1C1 NPY5R SLC18A3 HRH1 ITGAV CTTNBP2 LRRC32 GAS7 SH3RF3 SHISA2 CPS1 ME3 LRIG3 GAREM2 DAAM2 PAX5 SULT4A1 EPB41L3 SPOCK3 S100A16 MT-ND6 CSRNP1 MLC1 GATM MVP RPS27L POLE IFI27L2 SVEP1 UBASH3B PLAAT4 CLMP DTHD1 ZNF503 RAB31 PLSCR4 ATN1 TIGD7 LGR5 GXYLT2 F2RL2 GPNMB STK17B RGS16 MCAM CABP7 LAMP2 SLC40A1 CRLF1 PCDHB4 PIRT TIMP3 RRM2B CRYZL1 ATP5PO NID1 GLUD1 BMP3 FHL1 HHIP DDIT4L BEND6 PPP1R15A HCN4 PPM1M ZNF596 IGFBP3 NOL4L REEP3 MEST TGFBR2 CELF3 MSRB3 MAGT1 CASP8 CELF2 ADAMTS5 FAM241A PTMS FKBP9

Column: 12035_2019_1585_MOESM1_ESM.xls-key_genes1-Supplementary_Table_1_Key_genes_used_for_clustering_analysis_of_euploid_NPCs_DiffNPCs_and_Brainspan_samples
Caption: We first analysed our transcriptome data for differentially expressed genes (DEGs) in T2**1**  (XLS 22 kb)
Genes (29): ATP2B2 STON1-GTF2A1L SLC7A14 EPHA1 GRM5 L1TD1 A2M IRF6 KCNJ3 SYT13 TNR ESRP1 CDH1 PTX3 TNFRSF8 CAVIN2 CEMIP DMKN SFRP4 ALPK2 PRDM14 GOLGA7B GLRA3 SCNN1A PDIA2 GRHL2 PRTG CHD5 CD93

Column: 12035_2019_1585_MOESM1_ESM.xls-key_genes1-Unnamed_5
Caption: We first analysed our transcriptome data for differentially expressed genes (DEGs) in T2**1**  (XLS 22 kb)
Genes (30): CEMIP EPHA1 PRDM14 GOLGA7B ESRP1 TNR PDIA2 GRM5 CDH1 GLRA3 CAVIN2 IRF6 GRHL2 STON1-GTF2A1L ATP2B2 PTX3 ALPK2 SCNN1A A2M PRTG SYT13 SLC7A14 CHD5 CD93 GDF10 SFRP4 DMKN KCNJ3 TNFRSF8 L1TD1
